Source: Rummagene, which extracts columns of genes from supplementary tables. Genes are given as human symbols even where the study used another organism, and not in the table's order.

Genes (15): GFI1B THBS1 MPL ETV2 MYB ZFPM1 MEIS1 RUNX1 GATA2 PF4 GAPDH NFE2 TIE1 FLI1 ERG
Column: CPR-56-e13484-s005.docx-2-Gene_Name
Caption: changed daily during induction. The BEL medium was prepared according to the references (Table **S1**)  Table S1. The composition of BEL medium Table S2. Key resources table Table S3. Primer  Click here for additional data file

Paper: PMC10693187
